Source: Rummagene, which extracts columns of genes from supplementary tables. Genes are given as human symbols even where the study used another organism, and not in the table's order.

Genes (5): MMP11, ST14, SDCBP, RECK, CD82
Column: 13756_2017_Article_181.nxml--MLST_type
Caption: ST8 (n = 1), ST14 (n = 1), and ST92 (n = 1) (Table **3**)  MLST types and MICs for selected antibiotics of C. difficile isolatesVancomycinST1ST3ST6ST8ST14ST15ST92unknown

Paper: PMC5312516
